Gene lists read by software from the paper's tables and supplementary files (Rummagene). Names were converted to human gene symbols, whatever the organism studied; row order is not kept.

Genes (732): ABCA1, ABCA12, ABCA6, ABCA8, ABHD12B, ABR, ACKR2, ADAM2, ADAMTS12, ADAMTS2, ADCY4, ADGB, ADGRA1, ADRM1, AFF1, AFF3, AFM, AHSA1, AJUBA, ALPL, ANHX, ANKFN1, ANKFY1, ANKRD16, ANKRD26, ANO6, ANXA4, AP2A2, AP3B2, AP3M1, AP4B1, APBA1, APLF, APLP2, APPL2, ARAP3, ARFGEF1, ARHGAP21, ARHGAP29, ARHGAP30, ARHGAP32, ARHGAP40, ARID4A, ARK2C, ARPIN-AP3S2, ARRDC1, ASCC2, ASGR2, ASH1L, ASTN1, ATF3, ATG16L1, ATG3, ATP11B, ATP13A2, ATP1B2, ATP2B3, ATR, AXDND1, BCAN, BCL2L2-PABPN1, BMPER, BNC2, BOLL, BORA, BRINP2, BTG2, BYSL, C2orf42, C5, C5orf58, C6, CAMTA1, CANX, CARD11, CARMIL3, CARS2, CASP10, CATSPERE, CBFA2T3, CCBE1, CCDC150, CCDC170, CCDC174, CCDC39, CCDC40, CCDC51, CCDC77, CCDC9, CCDC97, CCNJ, CCSER1, CD200, CD36, CD3G, CD5, CDH10, CDH23, CDH7, CDH9, CEACAM3, CEBPE, CELSR2, CENPE, CEP192, CEP78, CFAP43, CFAP57, CFAP61, CFAP91, CFHR5, CHAF1B, CHD3, CHRM3, CIAO3, CIMAP1C, CKAP2, CLCA1, CLDN19, CLSPN, CLSTN2, CMTM4, CMTR2, CNMD, CNRIP1, CNTNAP5, CNTROB, COBL, COL16A1, COL19A1, COL24A1, COL4A4, COL5A2, COL6A3, COLGALT2, COPG1, CPA2, CPLANE1, CPQ, CPSF2, CPXM1, CR2, CRB1, CREBBP, CRELD2, CRISPLD1, CRTC2, CRTC3, CRY2, CRYBG1, CRYGS, CSE1L, CSMD2, CSMD3, CSNK1D, CSNK2A1, CTCFL, CTNNA3, CTSC, CUL2, CYP2S1, DAO, DCTN1, DHX37, DHX57, DIO2, DIPK2A, DIRAS1, DISP1, DMAC2L, DMBT1, DMD, DMRT1, DNAAF5, DNAH3, DNAH5, DNAH6, DNAH9, DNAJB12, DNAJC28, DNASE1L2, DOCK1, DPH7, DPYSL2, DRC1, DROSHA, DSCAM, DST, DUOX2, DZIP3, EBF2, ECE2, EDEM1, EDNRA, EFR3A, EGR3, EHMT1, EIF2AK4, EIF4A3, ELMO3, ELN, EMILIN2, EML5, EML6, ENO1, ENPP2, ENPP3, ENPP6, EPB42, EPC2, EPHA2, EPHA3, EPHA5, EPHA7, ERAP2, ERLIN2, EXOSC5, EXT1, EYA1, FABP7, FAM107B, FAM110C, FAM111A, FAM124A, FAM149A, FAM194C, FAM217B, FANCG, FANCM, FARS2, FAT1, FAT2, FAT3, FBN3, FBRSL1, FCHO1, FCRL3, FGD6, FHAD1, FHOD3, FIP1L1, FKTN, FLOT2, FLT4, FLVCR2, FMO5, FPGS, FRYL, FSBP, FSIP2, FSTL1, FUT1, FYB1, G3BP2, GABRA5, GALNS, GALNT17, GANC, GARIN4, GARNL3, GBA2, GDE1, GEMIN4, GLG1, GLI1, GLI3, GLP2R, GLRA1, GLRA3, GNAI1, GNAT3, GP5, GPC5, GPM6A, GPR174, GPRIN3, GPSM1, GRB7, GSTP1, GUCY1A2, GZMA, HAO2, HDAC6, HDAC9, HDHD2, HEATR4, HEG1, HIPK3, HNF4A, HOXD13, HPN, HSH2D, HUWE1, IFI27, IL12RB2, IL20, IL21R, IL27RA, IL2RB, INPP1, IQGAP1, IQGAP2, IQGAP3, ITGA3, ITPR3, JAK3, JARID2, JHY, KALRN, KATNAL2, KBTBD3, KCNA6, KCNAB1, KCNC1, KCNE2, KCNJ3, KCNQ3, KCNS3, KCTD8, KIAA0319, KIAA1549, KIF17, KIF1B, KIF20A, KIRREL1, KLB, KLF12, KLHDC7B, KLHL17, KMT2A, KMT2D, KNTC1, KPNA7, KPNB1, KRT15, KRT27, KRT78, KRTAP12-3, KSR2, LAMB1, LATS1, LCA5L, LCK, LCMT1, LDLRAD4, LEPR, LGR5, LIAS, LIMK2, LRIG3, LRP2, LRP8, LRRIQ1, LRRK1, LSAMP, LVRN, LY75, MAGEB3, MAGEB6, MAGED2, MAP3K7, MAP7D1, MARVELD2, MAST4, MCEE, MCF2L2, MCM5, MDC1, MDFI, MDGA2, MDN1, MECOM, MEF2C, MEGF11, MEI4, MEN1, METTL18, MGAT4C, MINDY1, MMP14, MMS19, MORC2, MPDZ, MRPL24, MRPS22, MRPS27, MTA3, MTG2, MTMR10, MTTP, MUC2, MUC4, MYADML2, MYH9, MYLK, MYO18B, MYO1B, MYO1G, MYOM2, MYRF, MYRFL, MYSM1, NAGLU, NBAS, NCAM2, NCR1, NDN, NEUROD4, NFATC4, NFYC, NKPD1, NLRP3, NOTCH2, NPAP1, NPHP4, NR3C2, NRCAM, NRXN3, NSD1, NSD2, NUDT16, NUP214, NUP88, NXN, OBSCN, OPCML, OPHN1, OR10J1, OR10T2, OR2B3, OR2G2, OR51F2, OR52W1, OR5AS1, OR5D16, OR5I1, OR5V1, OR9Q1, OSBP, OSBP2, OSGIN1, OSGIN2, PADI4, PAEP, PAFAH2, PALB2, PAPPA2, PARD3, PARVG, PASK, PATZ1, PCDH7, PCDHB6, PCF11, PDCD6IP, PDE1C, PDGFRB, PDIA5, PEAK1, PEG3, PEX1, PFKFB1, PGLYRP1, PHF20, PHF7, PHTF1, PIK3R1, PIKFYVE, PIP4P1, PKHD1L1, PKN2, PLA1A, PLA2G3, PLAUR, PLCH1, PLEKHA8, PLEKHM2, PLEKHM3, PLXNB2, POLR3F, PPFIA4, PPM1F, PPP2R3A, PPP4R4, PRAM1, PRDM15, PRKAA1, PRKCZ, PRKDC, PROKR2, PSMA6, PTCH1, PTEN, PTGDR2, PTGER4, PTGFRN, PTK2, PTK7, PTPN14, PTPRB, PTPRC, PTPRF, PTPRM, PUS3, QKI, QTGAL, RAB27A, RAB32, RAB3IP, RABGAP1L, RAE1, RAPGEF4, RARRES1, RASA2, RASSF4, RBM6, RCN3, RDH8, REG1A, REG3G, RELN, RGL1, RGS7, RIPK2, RMND5A, RNASEL, RNF148, ROBO1, ROBO2, ROBO4, RP1, RPS6KA5, RPS9, RRP1, RTL10, RUBCN, RUVBL1, RYR1, RYR2, RYR3, SALL1, SAMHD1, SC5D, SCEL, SCN10A, SEMA3E, SEMA4F, SEMA6B, SEPHS2, SEPTIN1, SERPINA6, SERPINB8, SETD1B, SEZ6L2, SFMBT2, SGIP1, SGPP1, SHC3, SHPRH, SHROOM3, SI, SIK2, SIRPG, SIRT5, SKA3, SLC1A5, SLC25A2, SLC25A41, SLC27A1, SLC27A6, SLC28A3, SLC29A2, SLC2A7, SLC35A2, SLC35B3, SLC39A5, SLC44A3, SLC47A2, SLC5A10, SLC5A7, SLC6A12, SLITRK3, SMARCA5, SMARCD3, SMC5, SNRNP200, SNTG2, SNX8, SOBP, SORL1, SPAG9, SPART, SPATA25, SPATS1, SPG11, SPINDOC, SPON1, SPPL2A, SPTBN1, SSH2, ST6GALNAC5, STAG2, STIL, STK32C, STK4, STON1-GTF2A1L, STRA6, STRIP2, SULF1, SUOX, SYCE1, SYNE1, SYNGR1, SYNPO2, SYT9, SYTL2, TAB1, TAF6L, TAF8, TANC2, TAPT1, TATDN1, TBC1D31, TBC1D5, TBC1D7, TCL1A, TDG, TEKTL1, TENM1, TEPSIN, TEX15, TEX55, TFCP2L1, TFPI2, TG, THBS3, THNSL2, TK2, TLE6, TLN1, TMC1, TMC2, TMC5, TMC8, TMCO4, TMED1, TMEM125, TMEM132C, TMEM165, TMEM169, TMEM235, TMEM243, TMEM63A, TMTC3, TNN, TNRC6B, TOB1, TOP6BL, TP53, TPCN1, TRAK1, TRAPPC11, TRIB1, TRIM36, TRMT5, TRMT61B, TRRAP, TRUB2, TSC22D1, TTC14, TTC16, TTC23L, TTN, TUBGCP6, TVP23A, TXNRD1, TYRO3, UBE2W, UBIAD1, UCHL3, UHRF2, UNC13C, UNC80, UPB1, URGCP, USH2A, USP31, USP43, USP54, UTP20, UTRN, VCAM1, VCAN, VCPIP1, VIRMA, VPS13B, VPS33A, WAC, WARS2, WASHC4, WASHC5, WDR17, WDR26, WDR33, WDR41, XIRP2, YEATS2, YOD1, ZBTB49, ZC3H12B, ZC3H7A, ZEB1, ZFC3H1, ZFYVE26, ZHX2, ZKSCAN1, ZMYND19, ZNF250, ZNF292, ZNF407, ZNF415, ZNF451, ZNF532, ZNF557, ZNF564, ZNF649, ZNF678, ZNF84, ZPLD1, ZUP1, ZYG11A, ZZEF1
Column: 41416_2022_1716_MOESM6_ESM.xlsx-variants_lioness-Unnamed_4
Caption: of up to 48 primer pairs capturing at least one somatic variant (Supplementary Table **2**)  Supp Table 2

Paper: PMC9023460
